Gene lists read by software from the paper's tables and supplementary files (Rummagene). Names were converted to human gene symbols, whatever the organism studied; row order is not kept.

Genes (391): USP6NL, TMEM107, DDB2, SIRPA, CCDC191, NEXMIF, S100PBP, PRXL2B, CAPN1, JAM2, RNF144B, TEP1, YES1, SSBP3, GAPT, SNX8, SP110, CYSLTR1, TP53INP1, ADO, OSBPL11, APBB1IP, EBF1, KDM6B, PNPLA8, LIN52, NEK2, ZNF439, BHLHE41, ASF1A, MTHFD1L, H1-4, PTPN18, SPATA2L, AP1S3, MAP3K7CL, BANK1, ZDHHC9, ETS1, SYT4, TLR7, CMTR1, SGPP2, MAFG, DMPK, CEBPA, CDC25C, RASEF, SH3BP2, AFF1, LITAF, IKZF2, NLGN4X, RNF125, PARP4, MFSD2A, SPC24, ASCL1, NFKB2, E2F7, DCAF4, FADS3, PCMTD1, TNFRSF18, CNR1, MAFK, HOXC6, DCAF12, TBC1D9, TMPRSS3, DHTKD1, MPEG1, IL10RA, MYO1C, SERTAD3, MILR1, MAP1A, PAN2, STOM, ARHGAP27, BCL2A1, COBLL1, HMMR, CDKN2C, NOP16, PIM3, DUSP5, FMNL1, FAM168A, ECI2, CYTIP, PRAG1, MX1, VASP, NCF1, RFFL, BCAR3, SPIN4, CD72, TESK1, EPOP, DDX59, NR2C2, FCGR2B, SLC17A9, CLEC4A, TNFAIP2, IRF4, ANLN, H2AC6, OSBPL10, CEP97, ABI3, LRRK2, KLHL14, ETFRF1, RILPL2, DAPP1, IL6R, CYBB, CD55, ZNF362, C12orf42, UPP1, BLK, GFOD1, ADGRG5, ORAI3, STAT2, SETD7, STK38, NUDT4, ZBTB32, NCKAP1L, PKIA, IL4R, TRAF3IP3, MAML2, MNT, CEP70, ASPM, EXOSC4, RPS6KA5, ZNF738, CAT, CHST11, KIF20A, FAABTP, ATP8B1, TMEM201, AKAP12, KMO, SLC7A1, IFT80, NLRC3, GPRC5C, SGTB, MATK, LY96, PLK3, ANKRD13B, SERPINA9, MB21D2, KLF16, CD79B, UBALD1, RCSD1, SUSD3, ZNF556, SLC19A2, YBX3, ADD3, MTMR14, FCRLA, C2orf68, MIS18BP1, KLF10, EHD4, BPNT2, SAMD10, IQSEC1, CASP1, PRKACB, TRIM69, TMC8, GLRX, LILRA6, ITGB7, KYNU, SPG11, AP3B1, PTGER4, PRCP, POU2F1, SPRY2, CARHSP1, DDX31, F2R, POLR3GL, STK3, TTYH3, MBOAT2, BNIP3L, CUL4B, SAMD9L, RGS16, ATP13A3, NLRP7, FAM89A, TSPAN31, QRSL1, ORAI2, BATF3, ZBTB18, CCDC88A, SIDT2, SGK1, HK2, SIGLEC10, DPYSL2, POLD4, PRR5, IFT81, RHOBTB3, KLHDC4, ETV1, CDC42EP3, E2F8, PLXNA1, PNRC1, BACE2, SLC43A3, CFLAR, KIF4A, RABGAP1L, NDFIP2, GLS, PLD6, TJP2, SLC7A5, ICOSLG, TDRKH, HSD17B11, KLF2, TRIB3, ALAD, TRIM22, ZC3H12C, IRF2BP2, ADRB2, TRIB1, PPAN, S1PR1, MAPKAPK2, INSIG1, CCNG2, GPR137B, PSMB9, FCHSD2, DUSP10, TCF19, ASNS, ALOX5AP, ACSL1, PBXIP1, RIPOR1, RIPOR2, SNX10, MAP3K1, FCRL4, USP36, AFF3, ATP2A3, PIKFYVE, IFRD2, MAP2K3, E2F2, UCK2, SLA, CARD16, NLN, ZNF711, FAM241A, MDFIC, SSBP2, CPED1, DAAM1, TFEB, TOX2, CD69, GKAP1, PER1, SLC39A14, DEPDC1, ZMYM3, KBTBD3, OGA, SP140, NREP, SPTBN1, SH2D3C, RAB11FIP4, INSR, ZNF341, POU2AF1, PYHIN1, GNG2, P2RX5, ASPNAT, TMEM150A, SLC39A8, CA8, CD1C, ALOX5, POLR1B, EVI2B, SRGN, NSMF, ADCY7, RASSF6, SELENOS, C16orf54, TSR1, RMI2, CLIC4, DTX4, IGF2R, CD44, SLC29A2, PSIP1, SCARB1, SH3RF1, ARID5B, STARD4, GPSM2, PLEKHA1, RNFT2, WARS1, NPW, PLEKHA2, RALGPS2, UBALD2, IER3, ARHGAP9, SSPN, SNAPC4, MXI1, CDC25B, SLC2A6, SERPINE2, MSX1, DSE, KCNMB4, TRMT61A, ATOSA, BHLHE40, USP31, CD58, IL4I1, MYBBP1A, TAF4B, MBP, ZFP36L1, RTN4IP1, FGD3, TENT5A, PSMB8, CCDC50, TBC1D10C, TNFAIP3, TXNIP, SESN3, VPREB3, DST, CD3G, B3GALNT1, HDAC4, ATG16L2, LYAR, ARID4A, CTDSP2, LGR4, CYRIA, NBR1, PFKP, KRCC1, GLIPR1, ATAD3A, TMEM33, LIX1L, RNMT
Column: pone.0016596.s002.xls-table_S2_-_REC1_up_or_down-Symbol
Caption: genes after anti-CD20 treatment. Individual genes for intersection of union lists are listed in **Table S2**  Genes deregulated in REC1 cells: overlap between union lists for anti-BCR and anti-CD20 treatment. Green fill means down regulation > 2 fold, red fill up regulation > 2 fold; Symbol = official gene symbol.(XLS)  Click here for additional data file

Genes (317): DEPTOR, SERPINB1, NSG1, ALOX5, UBR5, PRIMPOL, PIM1, DUSP5, KATNAL1, RIPOR2, CAB39L, OAS1, PHACTR1, OGG1, KICS2, CD24, INSIG2, MEN1, BCL7A, GABRB2, SNTA1, TCF4, SLAMF7, TTC7A, ZFP36L1, HSD17B6, ARHGAP25, TRA, TXNIP, GPER1, EGR1, CSTF3, LRRK1, NUDT7, HLA-DMB, FCRLB, MAB21L1, HNRNPDL, MUC19, SLA, PDZRN4, KLHL6, KIAA0930, TSC22D1, EML6, SERPINB9, FAM117B, SLC2A5, RNF11, MAFF, KANK2, DENND1B, BCL2A1, EMP3, NOL4, VPREB3, AFF2, KCNMB4, TMEM255A, TRIB2, RGCC, UAP1L1, STAT3, ELL3, PID1, FAABTP, PCGF2, PTGER4, SNX8, FGF14, GGA2, ARMCX3, CSGALNACT2, RBM8A, GADD45B, FAM135A, MAP3K7CL, NFIA, GLRX, WNT5A, UMODL1, MOB3A, EGR3, PKIG, TMC8, KLHL14, SERPINA9, RPS6KA5, ID3, HMMR, NPC1, TNFRSF17, TIAM2, IL27RA, LRRC32, UPP1, SGK1, ABAT, DIS3L, NEDD4L, P4HA1, PNKD, RHBDD1, DDB2, VNN2, GDI2, DAPP1, RGS3, BIN2, GADD45A, ST8SIA4, AGO2, SH2B2, RNMT, RTN4IP1, COQ8A, HEMGN, P2RX5, CD38, ZYX, DUSP10, SYNGR3, HLA-DQB1, MTRF1, M6PR, CD83, FNDC1, RNF19B, DOK3, CD82, TFEC, APLP2, ATP2A3, EEIG1, FCGR2B, ERCC4, HLA-DQA1, FCRLA, SLCO4A1, ENPP3, THY1, UBE2J1, POU2F2, GNL3, NABP1, LOXL2, ETS1, DKK1, BABAM2, TBC1D24, MEF2B, TAF4B, SAC3D1, ABCG1, SLC1A1, DNER, RNF144B, ANK3, TMTC4, WSB1, CD79B, ABI3, GPR183, SQSTM1, TACC1, BLK, CALML4, FCRL3, SOBP, FAM43A, IER2, ZFP36, CLEC2D, TRIM9, VAV3, EGR2, PCED1B, LRP11, HIBCH, B4GALT6, IRF2BP2, HEXB, BCL11A, IL2RG, MAP3K8, BCL2L11, ZNF791, CD4, EIF4G3, DIDO1, CYP39A1, CXXC5, CCR7, GATAD2B, TMC6, ITPKB, LYRM7, BLNK, RABGAP1L, RAB11FIP1, AICDA, ACADSB, NFKB1, FHOD3, CHST15, DCP1B, BIK, CD27, PDZRN3, DEPDC1, PTGS1, SEC24A, TMBIM1, PPP1R15A, RUBCNL, NDFIP2, PIP5K1B, SULT1A1, QRSL1, CFAP20DC, WSB2, IDH1, AMIGO2, ITGB7, DAAM1, PTPN18, CHEK2, MYO6, MICAL1, ACP3, STX7, BIRC3, MTA3, RAB8B, FOS, SLC39A8, NLRC3, RASA4, HLA-E, KLF6, RAB30, ALKBH2, VASP, CYSTM1, TCF3, TPM4, EHBP1, SLAMF1, CREM, GPR137B, NFKBID, DTX1, SLC25A37, MTHFR, PCDH9, TNS3, LY9, IGL, DCN, HLA-DPA1, BPTF, RRM2B, ARHGAP44, NIBAN3, HLA-DRB1, CTNNA1, MCEE, GRAP, KLHL7, CLCN6, ITGB2, PDP1, MSI2, MME, DNAJC1, TRIM22, CTSB, RFXAP, TCL1A, SREK1IP1, RGS1, ATP2B1, RIOK2, SDCBP, TM7SF2, SRGN, TNFAIP3, NIPAL3, PSORS1C1, CMTM3, ARL4C, CDK2, NREP, ABCC5, ARID5B, NEU1, PHLDA1, SNX5, DEF8, BMP7, SMARCA2, ASB13, OIP5, TRIB1, CNR1, ARHGEF28, IKZF1, KCNN3, RGS2, PODXL, MYOM2, OMA1, MFN1, NR4A1, SLC2A3, DUSP2, NAB2
Column: pone.0016596.s001.xls-table_S1_SUDHL4_up_or_down-Symbol
Caption: 342 deregulated genes (Figure 1A and B; Table 2, Individual genes are listed in **Table S1**)  Genes deregulated in SUDHL7 cells by anti-BCR and anti-CD20 treatment. Green fill means down regulation > 2 fold, red fill up regulation > 2 fold; Symbol = official gene symbol.(XLS)  Click here for additional data file

Genes (40): NREP, ZNF362, AGO2, SGK1, NFKBID, VASP, DAPP1, SQSTM1, SSBP3, GEM, PIM1, SYNE3, MAFF, GLRX, PIK3R3, TESK1, APBB1IP, UAP1L1, MICAL1, TMC6, SAC3D1, PPP1R15A, RNF144B, KLF6, RGS1, SRGN, NEU1, NEIL3, ETS1, DDIT3, IER2, CYSTM1, RFXAP, VPREB3, RMI2, MGAT4B, ZFP36L1, OIP5, SLC2A3, MAP2K3
Column: pone.0016596.s004.xls-table_S4_-_all_celllines_BCR-Symbol
Caption: down-regulated genes were common in all four cell lines (Individual genes are listed in **Table S4**)  Genes deregulated by BCR stimulation in SUDHL7, REC1, Z138 and OciLy18 cells. Green fill means down regulation > 2 fold, red fill means up regulation >2 fold; Symbol = official gene symbol.(XLS)  Click here for additional data file

Genes (59): NLRC3, RPS6KA5, BCL2A1, PTPN18, GPR137B, CTR9, PTGER4, RNMT, APBB1IP, ZFP36L1, RIPOR2, IRF2BP2, FCGR2B, CD79B, FCRLA, GLRX, DHTKD1, TNFAIP3, ALOX5, SSBP3, SGK1, NREP, TMC8, ATP2A3, TRIB1, VPREB3, MAP3K7CL, INSIG1, P2RX5, SERPINA9, KCNMB4, ABI3, NCF1, DDB2, VASP, TXNIP, ETS1, RTN4IP1, DEPDC1, SLC39A8, DAPP1, SNX8, DAAM1, HMMR, ITGB7, KLHL14, CDKN2C, SRGN, NDFIP2, SLA, EXOSC4, BLK, RABGAP1L, TRIM22, FAABTP, QRSL1, UPP1, DUSP5, RNF144B
Column: pone.0016596.s003.xls-table_S3_-_SUDHL4_REC1_up_or_dn-Symbol
Caption: exclusively deregulated in SUDHL4 and REC1, respectively (Figure 2, Individual genes are listed in **Table S3**)  Overlapping genes in SUDHL7 and REC1 cells deregulated by anti-CD20 and anti-BCR treatment. Green fill means down regulation > 2 fold, red fill means up regulation > 2 fold; Symbol = official gene symbol.(XLS)  Click here for additional data file

Paper: PMC3041769
